Paper: PMC5187897
Gene lists read by software from the paper's tables and supplementary files (Rummagene). Names were converted to human gene symbols, whatever the organism studied; row order is not kept.

Column: ijms-17-02097.nxml--Splicing_Regulator
Caption: processes which are regulated through multilayer mechanisms. The apoptosis-related splicing regulators are summarized in **Table 2**  Distinct splicing factors modulate a set of apoptosis-related alternative splicing (AS) eventsSRSF1CASC4SRSF3HIPK2PDCD4HnRNP A1HnRNP KHnRNP IBimRBM4Mcl-1RBM5/10FasCasp2NUMB
Genes (8): PDCD4, GOLM2, HIPK2, NUMB, RBM4, SRSF3, SRSF1, MCL1
